Paper: PMC8480981
Source: Rummagene, which extracts columns of genes from supplementary tables. Genes are given as human symbols even where the study used another organism, and not in the table's order.

Column: elife-66395-supp2.xlsx-gene_list-Unnamed_1
Caption: A 537-gene targeted sequencing panel (**Supplementary file 2**)  The T-cell and myeloid next-generation sequencing (NGS) targeted panels.The gene list shows the genes covered by the T-cell and myeloid targeted panels, respectively. The sequencing summary spreadsheet compares the sequencing performance of the T-cell targeted panel and the myeloid targeted panel in five bone marrow/peripheral blood (BM/PB) samples
Genes (53): BMPER ADAMTS5 BANK1 ANKRD50 ANK3 BRIP1 ADAMTS9 ADAM28 ANAPC2 ATXN3 ALDH1A2 ALK ACSL6 ARNT2 ABCA7 ARHGEF17 ATM ATP2A2 ASXL1 ADAMTS12 ANO3 BCL9 ALMS1 ACVR1C ATP1A3 ANKLE1 ARID1A ALPP AFF3 ARHGEF3 BRPF3 ABCC4 B2M ARHGEF11 ABL1 BCORL1 AASDH ARPP21 ARID2 BIRC6 BRAF BCOR BRINP3 BRCA2 AKT1 ALPK2 ADAM33 ALPK3 APC BCR ACSL3 ARFGEF1 ARID1B

Column: elife-66395-supp2.xlsx-gene_list-Unnamed_2
Genes (54): CARS1 CLK2 CMYA5 CBL CDH19 CHEK2 CLEC14A CLTC CDH11 CD58 CD300LB CALR COL12A1 CDON DNMT3A CHD4 CDH18 CDKN2A CD53 CASP3 CHST6 CCR4 CACNA2D1 COL22A1 CBFA2T3 CEBPA CACNA1C CD300C CASP8AP2 CCDC91 ABTB3 CHD8 CDH16 CNOT4 CHL1 CIZ1 COL19A1 KNL1 CD28 CNTN4 CNTN3 CARD11 ETV6 CHST7 CIITA CNTRL CACNA1S C10orf120 CDHR4 COL11A1 CACNA1D CDH10 CCR8 CHSY3

Column: elife-66395-supp2.xlsx-gene_list-Unnamed_3
Genes (55): DNM3 DENND2A CTNNB1 DOCK3 CYYR1 CSMD2 GATA2 COL5A2 DNAH5 CTCF DYNC2H1 CRTAC1 HNRNPK CUX1 GATA1 DDI1 COL6A6 CUL9 DDX3X CSMD3 CSMD1 DHX15 DMXL2 DPY19L2 DMBT1 DMD CREBBP DOCK9 EBF2 DST CPXM2 DOCK7 DDX11 CREB3L1 DSPP DNAH2 COL6A3 FLT3 CSNK1A1 DLGAP3 CTNNA2 DLC1 DLGAP2 DMKN DNAH7 DNAH6 COL4A2 DTHD1 EBF1 CTNND1 E2F1 CTTNBP2 DNMT3A CRAMP1 EZH2

Column: elife-66395-supp2.xlsx-gene_list-Unnamed_4
Genes (55): FH FNBP1 FBXO11 FAT2 ETV1 FOXO1 GPR27 GTF2I EZH2 FN1 JAK1 NUTM2G FLG FEZF1 FAM47A ENPP3 EP300 EXT2 GPI GPAT2 GNAI2 H1-5 EZR FBN3 FBN1 FNDC1 FAT4 GARIN6 EIF3A FLT3 GRIK4 EPHA6 FAS IDH1 ERBB4 IKZF1 FGFR1 FNBP4 IDH2 FAT1 FAT3 GRID2 ETV6 FBXW7 EPB41L3 EPC2 JAK2 FUBP3 GABRR1 ENAM ENO4 EPHA5 FOXA3 GABRE FYN

Column: elife-66395-supp2.xlsx-gene_list-Unnamed_5
Genes (52): HOXA6 INTS8 KLK2 IQCJ-SCHIP1 JAK1 LIFR LAMA2 ING1 IL2RG KIT IPO9 INO80 NFE2 LAMA1 TMEM131L ELAPOR1 KCNK1 KCNH8 KRTAP1-3 KDM6A INSR KDR IDH2 LAMC2 HUWE1 HOXA9 KCTD8 HMCN1 KRAS LHCGR KDM4C KAT6A KIF5B IFNAR2 LAT KCNN3 LCK H3C12 JAK2 MPL JPH3 IGSF22 KIF26A KRTAP26-1 IRS2 KLHL40 HLA-DPB1 KIF7 KAT6B JAK3 HOXA2 KTN1

Column: elife-66395-supp2.xlsx-gene_list-Unnamed_6
Genes (51): ADGRL3 NOTCH1 MUC2 MLH1 MSH6 MYO18B MLF1 MDN1 MYH11 MYH7 MPRIP MID1 LTBP1 MUC16 MAPK3 LILRB1 MYO3A MYBPH MAGEC1 KMT2C KMT2A MUC5B MX2 LRRK1 MUC17 LYN MICAL3 MTERF2 LRP6 NPM1 LRP1B PTPN11 PHF6 LMF1 MOCOS MYL2 MGAT4C MYOD1 LRRC14B NAA11 MAGI1 MTMR8 MUC12 MYH9 MYC MET LSR MYT1L MAML2 NRAS LMO2

Column: elife-66395-supp2.xlsx-gene_list-Unnamed_7
Genes (54): NCKAP5 OSBPL6 PCDHA12 NOTCH1 NTRK3 NF1 PCDH17 PCDHA11 RAD21 PDPK1 PCDHGA9 SF3B1 PAPLN PBRM1 NCOA1 NTRK1 SETBP1 PDCD1 NLRP4 NR5A2 NFKB1 NIN NPHS1 PCSK5 NOTCH3 NT5C3A NRAS NCOA2 PAPPA2 NCOR1 PCDHGA11 NFKB2 RUNX1 NOP2 NLRP12 PCMTD1 NUMA1 NAV2 PCLO PDGFRB SH2B3 PDE4DIP NRG3 NRG1 NEDD4 NAV3 NEIL3 P2RY6 NEFH NCOR2 PASK PASD1 NLRP7 NPAT

Column: elife-66395-supp2.xlsx-gene_list-Unnamed_8
Genes (55): POF1B PRDM1 PKHD1 CAVIN3 SMC3 RAD21 POLE PROX1 PTEN PTPRD PREX2 PTCHD4 RASA2 PTPN23 PLK3 PTPN1 STAG2 PML PKD2L1 PER1 PTPRF DISP3 SMC1A RASAL2 PIK3CB PRKCQ PHIP PTK6 PTPN13 PTPRN2 RAB9B PRRC2C PMS1 PRKD2 PTPRB PRKG1 PTPRM PIK3R1 PHACTR1 SRSF2 PLK2 PLCG1 PEG3 PTPRZ1 PLXNC1 PPP1R9A PTPRT SUZ12 RARA PTPRC PLCG2 POT1 PIK3CD PWWP2A RALGAPB

Column: elife-66395-supp2.xlsx-gene_list-Unnamed_9
Genes (55): SLC8A3 ZRSR2 SCN2A SOWAHA SH2B3 RBBP8 SMCHD1 SEMA3A RBMXL2 SMAD3 SLITRK3 RFX4 SLC6A2 RB1 SMARCB1 SLC13A5 RPS24 SCN1A WT1 RYR3 RBFOX1 SLC16A14 SETX RELN RUNX1T1 SETD2 SAMD9 SETBP1 RYR2 SLC3A2 SLC25A24 ROBO4 RNF213 ROM1 RXFP2 SOCS1 SMARCA2 ROS1 CARMIL2 TP53 SDK2 SGK1 RFXAP U2AF1 SLC17A6 SH3BP4 SLC44A5 TET2 RECQL4 SACS RBP3 RHOA SCAF1 SMARCAD1 SFSWAP

Column: elife-66395-supp2.xlsx-gene_list-Unnamed_10
Genes (50): TLX1 THSD7A TET1 SPECC1 STK11IP TPR TCF12 SPTA1 TAL1 SYNE1 TATDN2 TP53 TMPRSS2 ST18 TCF7L2 STARD9 STAT3 STAT5B STXBP3 SPTBN1 TRPA1 TET3 TACC2 TSKU SPEG SPINK5 TRIM3 TRAF6 TENM1 SRGAP3 TET2 TMEM51 TRPM6 TRRAP TNFRSF14 SPATA31D1 TNFAIP3 TNFRSF1B SYNPO2L TRAF5 STIL TLR3 TBC1D8B TNFRSF19 TNS1 SRRM2 SPAG17 TYW2 TCF20 STAB1

Column: elife-66395-supp2.xlsx-gene_list-Unnamed_11
Genes (37): ZSWIM4 ZFHX3 ATP23 USP8 ZZEF1 WDR17 ZNF226 DYNC2I1 TYK2 ZNF572 TYRP1 TTC28 USP51 WNT7B ZNF462 ZNF365 ZEB1 WDFY4 USF2 UGT3A1 XIRP2 WDFY3 ZIC4 ZNF292 UNC80 ZP4 ZNF608 UBR5 ULK4 TTN VAV1 ZNF579 TUBGCP6 WIF1 UNC79 ZAP70 VPS13A
